Gene lists read by software from the paper's tables and supplementary files (Rummagene). Names were converted to human gene symbols, whatever the organism studied; row order is not kept.

Genes (6): MGP, LCT, BCR, MTR, GAL, MAL
Column: 253_2016_Article_8051.nxml--Electron_donor
Caption: Apparent steady-state kinetic constants were determined for AmPDH**1**  Apparent steady-state kinetic constants for several electron donor substrates with the ferrocenium cation as electron acceptork cat [s−1]GLCMALMTRMGPMANALLGALXYLLAC

Paper: PMC5352738
